Paper: PMC12786370
Gene lists read by software from the paper's tables and supplementary files (Rummagene). Names were converted to human gene symbols, whatever the organism studied; row order is not kept.

Column: ADVS-13-e11436-s002.xlsx-Table_S3-Table_S3_The_geneset_of_neutrophil_function
Genes (14): CXCL13 FAS ICAM1 IFITM1 JAK3 LCP1 LGALS9 MSN NOS2 NR1H2 SDCBP SLC11A1 TGFBI TNF

Column: ADVS-13-e11436-s002.xlsx-Table_S3-Unnamed_1
Genes (15): ARG1 AXIN1 BOLA3 BOP1 CCL11 CCL2 CCL25 CXCL1 CXCL14 MIF MMP12 MRC1 PIK3C3 VEGFA VEGFB
